Paper: PMC11684383
Gene lists read by software from the paper's tables and supplementary files (Rummagene). Names were converted to human gene symbols, whatever the organism studied; row order is not kept.

Column: JOA-246-1-s001.pdf-9-Bone; JOA-246-1-s001.pdf-18-Bone
Genes (8): C12orf57, C2, C3, C4A, C5, C6, C7, C9
